Paper: PMC3272421
Gene lists read by software from the paper's tables and supplementary files (Rummagene). Names were converted to human gene symbols, whatever the organism studied; row order is not kept.

Column: v1.xml-Table_1-Gene_Symbol
Genes (49): AASDHPPT, ANKRD13B, ASH2L, BMS1, BTN3A2, CAVIN1, CAVIN3, CC2D1A, CDK3, CGREF1, CYB5D2, DCAF7, DOLPP1, E2F3, EEIG1, GART, GMEB2, GPANK1, GPAT4, IRAK1, LNPEP, MAPK9, MAST2, MGA, MRPL21, NLRP1, OMA1, PAPSS1, PDE4D, PIK3AP1, PLXNA1, PSMA2, RAD51AP1, RAPGEF2, RFC4, RPL28, RPL32, RPS27L, RPS9, SART1, SLC12A8, SLC25A14, SLC30A7, TMC4, TNFSF14, TSFM, WDR48, ZNF280C, ZNF669
